Paper: PMC9540389
Gene lists read by software from the paper's tables and supplementary files (Rummagene). Names were converted to human gene symbols, whatever the organism studied; row order is not kept.

Column: fnhum-16-976100.nxml--ID
Caption: in the proportion of C2 and C4. All proportion test results are presented in **Table 2**  The results of proportion tests among walking conditions in each clusterC1C2C3C4C5C6T4T3T2T1
Genes (7): C2, C3, C4A, C5, C6, CD4, SLC25A5
